Paper: PMC4930192
Source: Rummagene, which extracts columns of genes from supplementary tables. Genes are given as human symbols even where the study used another organism, and not in the table's order.

Column: pone.0158369.s005.xlsx-Blad1-Upregulated
Caption: ontology analysis of the most differentially expressed genes (DEGs) between young and aged h-HSCs (**S1 Table**)  Up- and downregulated genes for human GO analysis.DEGs between young and aged human HSCs with adjusted p-values < 0.1 that were used for analysis of enriched biological themes using DAVID.(XLSX)  Click here for additional data file
Genes (57): GP1BA, H4C9, H2BC11, TSPYL1, CTSF, DEPP1, RGS18, NFKBIA, ZNF165, MT1B, PCNX2, LTBP1, MRPL43, FHL3, MPIG6B, TRIP6, FIGN, ITGA2B, GPR21, GADD45B, CLDN7, STXBP5, PTGS1, HLA-DRB3, PRR16, TMEM140, CYB5R1, SPTBN5, ID1, CALCOCO1, VWF, UCHL1, CLK1, FAM133A, USP21, HLA-DRB1, SPINT1, NHSL2, H3C10, PLSCR3, PDZK1IP1, SAT1, JUN, RASGRP3, CAPN12, DRAP1, RAB34, IER2, SLC16A9, TTC12, H3C1, H2BC26, HOXB6, ZFP36, CD9, ANXA3, EIF5

Column: pone.0158369.s005.xlsx-Blad1-Downregulated
Genes (19): ARRDC3, OR2A1, RASGEF1B, RLIM, LRRFIP1, MYADM, RHOH, GNG11, ARRDC4, PIK3R1, TAGAP, CCDC144A, RNF125, PDE4B, AREG, EEIG2, FLT3, ROBO1, LDLR

Column: pone.0158369.s011.xlsx-Blad1-Conserved_up
Caption: top most significantly DEGs between young and aged HSCs from mice and humans, respectively (**S7**)  Up- and downregulated genes for conserved GO analysis.Conserved genes between humans and mice among the top 500 most significant DEGs between young and aged HSCs for each species used for GO analysis. Significance was scored based on adjusted p values.(XLSX)  Click here for additional data file
Genes (24): RAB34, ZFAND5, SLC35F2, RND3, PDZK1IP1, ID2, PIM2, CLU, MYO1E, KRT8, ABI3BP, MYOF, MT1B, DSC2, CPEB2, CD9, PLEK, GIPC2, HOXB3, SPINT1, S100A6, HOXB6, ITGB3, VWF

Column: pone.0158369.s011.xlsx-Blad1-Conserved_down
Genes (12): HIF1A, BPTF, DYNLL1, ITGA4, AFF3, FLT3, NEFH, PAQR8, HPGD, KCTD14, CD163, BANK1
